Source: Rummagene, which extracts columns of genes from supplementary tables. Genes are given as human symbols even where the study used another organism, and not in the table's order.

Genes (97): AARS1 ACRBP AKT1 ALAS2 ANPEP AP1AR APOBEC3A ARPP19 ATP5MJ BAD BPTF C9orf72 CANX CASP8 CCNY CD33 CD46 CDC23 CDC42 CDC50A COL6A3 COLGALT1 CTSB CYBC1 DCP2 DDOST DDX5 DNAJC15 EDC4 ELP1 EMP3 ERP44 FBXO6 FCRL1 FHIP2B GALNT11 HADHA HEXA HGS HTT IDH1 IL27RA IQGAP1 ITGA4 ITGB2 KIAA0319L KIAA0930 LAMTOR4 LILRA1 MTPN NCF2 NDUFC1 NEMF NFKB1 NSUN2 OAS2 PDGFA PDK4 PHC2 PIAS3 PIK3CD PPP1R14A PREP PRKRIP1 PTPRJ PVALB QRICH1 RBL2 RPL22 RSF1 RUNX3 SELL SEPTIN11 SERPINB9 SMAP2 SMARCD3 SMC4 STAT2 STK39 SYMPK TCF3 TCTN3 TIMM17B TLN1 TM9SF2 TM9SF3 TNNC2 TPT1 TRIM22 TRIM27 TRIR TSC22D4 UBE2Q2 UBN1 UFSP2 VMA22 VPS52
Column: jciinsight-11-186680-s036.pdf-0-ENSG00000173020

Genes (94): ACO2 ACOX1 ADAM8 ATP2A2 ATP5MF BAZ1A BCL2L13 CCS CCT6A CD22 CDC123 CEP44 COQ9 CTNNBL1 DCLRE1A DRC8 DUSP11 ERMARD F13A1 FANCD2 FCRL6 FDFT1 GBA2 GBP4 GBP5 GMPR2 GOLGA5 GPN3 GSN GSTO1 GTF2E2 HACD3 HBS1L HLTF HNRNPK IDH3A IFT88 ITGA2 ITGAM KATNA1 LGALS12 LIPA LMF2 LRRFIP2 LY6E MAT2A MICU2 MLF2 MRPS10 MTMR14 NBPF3 NDUFB4 NIBAN1 NOL6 NOLC1 NPM1 P2RX4 PARP8 PES1 PFN1 PI4KA PKHD1L1 PLCH1 PLD3 PLRG1 PPP1R12A PPWD1 PSTPIP2 PTPRF PUM1 PYGL RGS2 RNH1 RPIA SBF2 SDF4 SERPINB1 SH3BGRL SHOC2 SIPA1L1 SSR1 STIM2 SUMO2 SUMO3 SURF1 SYF2 TBC1D15 TENT2 TMEM230 TNFSF10 TOM1 TOR3A USB1 WDR12
Column: jciinsight-11-186680-s036.pdf-0-ENSG00000138593

Genes (44): ABCB8 APBB1IP ARID3B CD3E CD55 CDC25B CEP57 CLEC2L CLK2 CSTPP1 CTNNA1 DOK2 DRG2 EDRF1 EEF1B2 EGF EIF3D FAXDC2 GAK GAS7 GBF1 KLHDC4 LSM8 MRPS15 NDUFS3 PAAF1 PCNT PCNX1 PDAP1 PLEKHJ1 RAP1B RARG RPL7L1 SCYL2 SEC14L5 SELENOH SNTB1 SRA1 STOM TAF2 TBC1D13 TUBA4A VPS13B VPS37B
Column: jciinsight-11-186680-s036.pdf-0-ENSG00000110768

Genes (93): AARS1 ANKMY2 AP1B1 AP1M1 ARHGAP18 ARHGAP21 ATG13 ATP6AP1 B4GALT3 CAB39 CBFB CCNY CENPT CES1 CLPTM1 COL6A3 CREB3 CUL5 DCK DCTD ELOVL5 EMILIN2 ERC1 EVL FURIN GALC GALNT2 GRK2 HERPUD1 HOOK3 HSPA5 HSPA9 IFNGR1 INPP4B IRF5 KIAA0930 KIAA1191 LAT2 LINS1 LTAP1 MAGOHB MBD2 MTRR NAA38 NDUFS6 OFD1 PAFAH1B1 PARP12 PPP1R35 PPP6R3 PREP PRKRIP1 PSMA7 PTMS RBL2 RNF166 RNF4 RPL35A RPL37A RPL7A RPS6KA3 SDCCAG8 SECISBP2 SERBP1 SFT2D1 SNRPB SREK1 STARD7 STT3B SUCLG2 SULF2 TAOK1 TAP1 TAPBP TBC1D8 TBL1X TFRC TGFBR2 TLK2 TMEM259 TMEM40 TMEM43 TPT1 TTN UBA52 UBQLN1 UGGT2 VPS13C VPS39 ZFAND5 ZMAT3 ZNF276 ZNF438
Column: jciinsight-11-186680-s036.pdf-0-ENSG00000137500

Genes (96): ABI1 AGO2 ANAPC4 ANKRD13C ANP32E ARHGEF12 ASB8 ATP10D ATP5PO ATP6V1A CAMK2D CBL CCDC82 CD53 CMTM5 CTNNA1 EIF5A ELP3 ENO1 ERAL1 FAM20B GINM1 GOSR1 GRAMD1A HACD3 HDDC2 HSBP1 IGFBP2 ITGB1 JAK2 KDM4A KTN1 LAIR1 LAS1L LNPEP LPIN1 LRP12 MAEA MAP4K1 MARK3 MFSD2B MPP7 NCAPD2 NCBP1 NDUFS8 NFRKB NRGN NSFL1C ODF2 OGFR PACS1 PCNX3 PCNX4 PDE4B PELI2 PHIP PHKG2 PIBF1 PNPLA2 PPP2R2D PSMC6 PSTPIP1 QTRT1 RAB11FIP3 RAD21 RARG RNF149 RPL24 RPS19 RSL1D1 SEC14L5 SF3B2 SLC35E1 SMAP2 SNRPB2 STMN1 SVBP SVIP TBC1D25 TBXAS1 TEX264 TIAL1 TMEM131 TMEM63A TRA2B TUBA1A ULK3 VAMP4 VCF1 VPS11 WBP11 WDFY4 WDR75 YJU2B ZDHHC16 ZSWIM7
Column: jciinsight-11-186680-s036.pdf-0-ENSG00000148634

Genes (97): ABCF1 AMFR ANAPC11 AP1B1 ARRB2 AZI2 BANF1 BLTP3B CATSPER1 CCNY CKAP2 CLASP1 CLCN7 CLPTM1L CSGALNACT2 CSNK1G2 CTBP1 CTC1 CUL5 CWF19L2 DCUN1D4 DRC7 EIF2S2 ETF1 FLOT2 FOXJ2 FOXN3 GHITM GMCL1 GNA12 GNB1 GOLM2 HELZ HERC4 HERPUD2 HNRNPUL1 IFNGR1 IMPDH1 INPP4B LARP7 LDB1 LILRA1 LINS1 MBD2 MED13L MED14 MYOF NDUFS8 NOSIP NUDT4 NUSAP1 OFD1 OSBP OTUD4 P4HB PCSK6 PIAS3 PIH1D1 POLR2C PPP1CB PPP1R35 PPP2CA PPP6R3 PRKRIP1 PSAP PSMB4 RAP1A RNF181 RNF19B RPL4 RPS6KA3 RTF1 SCAPER SEL1L SLC30A5 SNRPB SRBD1 SREK1 STK38 SUGT1 SUPT20H TASOR2 TBL1X TCF3 TFRC TLE4 TMEM165 TMEM87B TMEM94 TRAK1 UBR1 UPF1 UPF2 UROD WDR7 XPR1 ZBTB35
Column: jciinsight-11-186680-s036.pdf-0-ENSG00000142208

Genes (96): ACO2 ACTR1A ACTR6 ADAM10 ANKRD11 APOBEC3A ARMH3 ASCC2 ATP5PO BCCIP BTF3 CA13 CALM2 CCNDBP1 CHD4 CLINT1 COPS2 CSE1L CYB5R4 DENR DOCK9 DYNC1LI1 EFL1 EPS15L1 FAM110A FAM117A FBXW2 FCHSD2 FCRL6 FIBP FZR1 GARS1 GMPS GNPAT GOLGA7 HMGN3 IDH3B IST1 ITGA6 JAK1 KAT5 KDM3A KLHL2 LEF1 MAPK14 MAPK8IP3 MED10 MPP7 MTHFD2 NDUFA8 NLRC3 NUP50 OPHN1 PACS2 PAFAH1B1 PDAP1 PMS1 POLK PPIE PPIP5K2 PPP6R2 PRDM4 PROS1 PTDSS1 RAD50 REX1BD RNF187 RNF38 RPIA SAE1 SDHA SGTA SIK3 SIN3A SLC25A5 SLC6A6 SNX1 SNX24 SRSF3 STAG2 TELO2 TNIP1 TNPO1 TPD52 TSC22D4 TSPAN13 TSPAN32 TTN U2AF1 UBA7 UBE2I VAMP4 VPS13C XRCC1 ZDHHC13 ZMYM4
Column: jciinsight-11-186680-s036.pdf-0-ENSG00000160691

Genes (89): AHCTF1 ANAPC11 ANAPC5 ANXA5 ARCN1 ARPP19 ATP5MJ ATP5PF ATP6V1B2 BRD4 C1orf87 CAMK2D CCAR2 CCNY CCSER2 CD63 CDH23 CHMP1A COX7A2L CPNE2 CTBS CTSB DENND2C DOK6 DSE ETF1 FBRSL1 FURIN GLIPR2 GLUD1 GNA12 GPSM3 GRK2 GSTA1 HADHA HLA-G INPP5A INSIG1 KIAA0930 KLHL35 KLHL5 LACTB LAMB2 LAP3 LGALS2 LONRF1 MBD2 MCF2L MFAP3L MKLN1 MTMR6 NARS1 NDUFA8 NDUFC1 NUDT4 OFD1 PPIA PPP1CC PVALB RAB7A RAP1A RIT1 RNF187 RNPEPL1 SASH3 SAXO6 SDHA SEC24A SERF2 SLC71A1 SMARCA5 SMC2 SVBP TACC3 TBCB TCF3 THEM5 TMSB4X TNNT1 TRAPPC6A TRIR UBA3 UBA7 UBB UBL5 UQCR10 WARS1 WWP1 XRN1
Column: jciinsight-11-186680-s036.pdf-0-ENSG00000142208_1

Genes (92): ABHD17A AK3 AK6 APBA3 APOBEC3C ASB8 ATP6V1E1 BAD BET1 CALM2 CDC34 CDC42 CEP135 CEP192 CMIP CNOT3 COX17 CPNE3 CSGALNACT2 CUL3 DCAF12 DCLRE1A DCUN1D4 DEF6 DNM2 FBXL5 FKBP5 GCA GGA2 GLRX3 GMFG GRTP1 H3-3A HDAC8 HPGD HSBP1 IDH3G ING3 INPP4B KGD4 KSR1 LCOR MAP1B MAP2K2 MAP4K5 MAPKAP1 MTMR14 NAA15 NABP1 NCF1 NCOA2 NHERF1 PAPSS1 PARP12 PDE3A PKN2 PNP PPP1R2 PPP4C PPP4R3A PRR7 PSMC6 RASGRP2 RPL10 RPL4 RPS6KA1 RSF1 SECISBP2 SERPINE2 SETD3 SFT2D1 SHC1 SIAE SPDYC SSH1 TAOK1 TFE3 TMEM131L TMEM183A TMEM70 TNFAIP2 TRIM4 TSC22D4 TSHZ2 TTC39B UBE2L3 UBE2M USP10 VNN2 WEE1 YY1 ZMYM2
Column: jciinsight-11-186680-s036.pdf-0-ENSG00000184900

Genes (89): ABHD3 ACOX1 ALAD AMD1 ANXA3 AP1M2 ARHGAP1 BCAP29 BID CASC3 CCNDBP1 CDC37 CDV3 CFDP1 CNN1 COX5A CTBP2 CTCF CUL4A CYTH2 DCAKD DEK DNAJC15 EIF2B3 EIF4E ELMO2 ELOA FARS2 FKBP1A FLOT2 GALNT2 GGTA1 GLS GLTP GNB2 GRSF1 GSTM5 GYPC HEMGN HNRNPA3 HSD17B10 IL6R INTS11 IRAG2 KMT2E M6PR MYL6 MYO1F NBPF3 NDEL1 NDRG3 PADI2 PIGB PLPP5 PNPLA2 PPP1R15A PPP2R2D PREX1 PRKD3 PRPSAP2 PSMB9 PTPRF RALY RBL2 RCSD1 RFXANK SHISA5 SLA SLC25A24 SLC30A5 SMAD1 SMDT1 SNAP29 SPAST SRBD1 SSR4 ST13 STAT1 STIP1 SUMF2 SUMO2 TAPBP TATDN1 TM2D2 TMEM160 UGP2 VAPA VPS50 YWHAQ
Column: jciinsight-11-186680-s036.pdf-0-ENSG00000184640

Genes (14): ASPH CA13 CLINT1 EMC2 FAM81B GSTM4 MAT2B OSTF1 PADI4 PALS2 RAN TGFB1I1 TMEM258 WDR44
Column: jciinsight-11-186680-s036.pdf-0-ENSG00000107077

Genes (1126): AARS1 ABCC5 ABCF1 ABHD17A ABHD3 ABI1 ABTB3 ACADM ACAP2 ACER3 ACOX1 ACP1 ACTR1A ACTR2 ACTR6 ADISSP AGFG1 AGO1 AGTRAP AHCTF1 AIG1 AIP AK3 AK5 AK6 AKAP8 AKIRIN1 AKIRIN2 AKR1B1 AKR7A2 AKT1 ALAD ALDH2 ALDH3A2 ALDH9A1 ALKBH5 AMD1 AMFR ANAPC11 ANAPC5 ANKH ANKIB1 ANKRD10 ANKRD11 ANP32B ANXA3 ANXA5 AP1M2 AP3S1 APBA2 APBA3 APBB1IP APOBEC3C APPBP2 APPL1 ARAF ARCN1 ARF5 ARFGAP2 ARG2 ARHGAP1 ARHGAP32 ARIH2 ARL2BP ARL6IP5 ARMC3 ARPC3 ARPP19 ARRB2 ARSA ASB8 ASPH ATAD2 ATF6B ATG3 ATL1 ATP11B ATP2C1 ATP5F1D ATP5IF1 ATP5MG ATP5MJ ATP5PB ATP5PF ATP6V0A2 ATP6V0E1 ATP6V1B2 ATP6V1E1 ATP6V1F ATP6V1G1 AZI2 BAD BAG1 BANK1 BAP1 BAZ1B BAZ2A BCAP29 BCL2L1 BECN1 BET1 BID BLOC1S6 BLTP3A BLVRB BPTF BRAT1 BRD1 BRD2 BRD4 BRD8 BRMS1 BROX BTBD2 BTK BTN3A1 C11orf21 C11orf58 C19orf53 C1orf21 C1orf87 C2CD5 C9orf78 CA13 CALCOCO1 CALCOCO2 CALM1 CALM2 CALR CAMK2D CAPG CAPN2 CAPZA1 CARD19 CARD8 CARS1 CASC3 CASP4 CAT CATSPER1 CAV2 CBX7 CCAR1 CCAR2 CCDC12 CCDC175 CCDC88A CCDC90B CCDC91 CCNDBP1 CCNI CCNJL CCNY CCSER2 CD226 CD33 CD47 CD63 CD82 CDA CDC34 CDC37 CDC40 CDC42 CDH23 CDK14 CDK5 CDK5RAP2 CDV3 CEP135 CEP192 CFDP1 CFLAR CGGBP1 CHCHD2 CHD1L CHD4 CHLSN CHMP1A CHPT1 CIAO2B CLASP2 CLIC1 CLINT1 CLIP1 CLK3 CMC2 CMIP CMTM6 CNIH1 CNIH4 CNN1 CNOT3 CNPY3 COG2 COMT COPB1 COPB2 COPE COPS8 COQ2 COX17 COX5A COX7A2L CPD CPNE1 CPNE2 CPNE3 CRBN CREBL2 CREBRF CREM CSF3R CSGALNACT2 CSNK1G2 CSNK1G3 CST3 CSTPP1 CTBP1 CTBP2 CTBS CTCF CTDSP1 CTNNBIP1 CTSB CTSD CTTN CUEDC2 CUL3 CUL4A CXCL16 CXCL3 CXCL5 CYB5D2 CYCS CYTH2 DAP3 DCAF12 DCAKD DCLRE1A DCP2 DCTN2 DCTN3 DCUN1D1 DCUN1D4 DDRGK1 DDX23 DDX3X DDX46 DDX5 DDX55 DDX6 DEF6 DEK DENND2C DENND4A DENND4C DENND5A DGKZ DHRS3 DLD DMAC2L DMTF1 DNAJA1 DNAJA2 DNAJC1 DNAJC15 DNAJC8 DNM2 DOCK9 DOK6 DPCD DRAP1 DRC8 DSE DUSP22 DYNLL1 DYNLRB1 E2F4 EBNA1BP2 ECE1 EDEM1 EFL1 EHBP1 EIF1AY EIF1B EIF2A EIF2AK2 EIF2AK4 EIF2B3 EIF2S2 EIF3G EIF3L EIF3M EIF4E EIF4E3 EIF4H EIF5A EIF6 ELF1 ELF2 ELMO2 ELOA ELOVL1 EMC2 EMC3 EMILIN2 EMP3 ENO2 ENTPD6 EPB41 EPOR EPS15 EPS15L1 ERICH1 ESAM ETF1 EVL FAM110A FAM3A FAM81B FARS2 FASTK FBRSL1 FBXL3 FBXL5 FBXO11 FBXO9 FBXW5 FCER1A FECH FGFR1OP2 FGL2 FHIP2B FKBP1A FKBP5 FLOT1 FLOT2 FOCAD FOXN3 FRMD4B FSTL4 FUCA1 FURIN FXYD5 FYTTD1 GADD45A GALNT2 GARS1 GCA GET1 GFM2 GGA2 GGTA1 GHITM GLB1 GLIPR2 GLO1 GLRX3 GLS GLTP GLUD1 GLYR1 GMFG GNA12 GNAZ GNB1 GNB2 GOLGB1 GOLM2 GPBP1 GPCPD1 GPSM3 GRIPAP1 GRK2 GRSF1 GRTP1 GSPT1 GSR GSTA1 GSTM3 GSTM4 GSTM5 GTF3C3 GTPBP2 GTPBP6 GYPC H2AZ1 H2BC5 H3-3A H3-3B HADHA HBB HBG2 HBQ1 HDAC8 HDGF HEBP2 HECTD1 HELZ HEMGN HERC2 HERC6 HERPUD1 HHEX HIPK3 HLA-B HLA-C HLA-DQB1 HLA-G HMGN1 HNRNPA2B1 HNRNPA3 HNRNPC HNRNPH3 HNRNPR HPCAL1 HPGD HPS1 HPSE HSBP1 HSD17B10 HSD17B3 HSDL2 HSPB1 HTATIP2 HTATSF1 IBTK IDH2 IDH3G IDS IFI27L2 IFITM3 IFT81 IGBP1 IGF2BP2 IL6R IMMT IMPA2 ING3 ING5 INPP4B INPP5A INSIG1 INTS11 INTS14 IPO11 IPO13 IQGAP1 IRAG2 IRAK1 IRAK3 ISG20 ITGA2 ITSN1 IVNS1ABP JADE2 JAK1 JKAMP JTB KANSL3 KAT6B KCNK6 KDM4C KGD4 KIAA0930 KIF1B KIF5B KLF2 KLHDC3 KLHL35 KLHL5 KMT2C KMT2E KMT5B KPNA5 KSR1 LACTB LAMB2 LAMTOR4 LAP3 LCOR LCP1 LDLRAP1 LGALS2 LGALS3 LILRA1 LINS1 LIPC LITAF LMBRD1 LONRF1 LOXL3 LPCAT2 LPIN2 LRCH4 LRP1 LRRC41 LTA4H LTAP1 LTF LY6G5C LYPLA2 LYPLAL1 LYST LZIC M6PR MAGOHB MAN2A1 MAOB MAP1A MAP1B MAP2K2 MAP3K2 MAP3K7CL MAP4K4 MAP4K5 MAP7D1 MAPKAP1 MAPKAPK3 MARCHF5 MAT2A MAT2B MAZ MBD1 MBD2 MCF2L MCL1 MCM6 MCM7 MCU MED13 MED16 MEF2A MEF2C METAP2 METTL26 MFAP3L MFF MGLL MICU1 MINDY2 MINDY3 MKLN1 MKNK1 MLF2 MLKL MLXIP MORF4L1 MPHOSPH8 MPST MRPL18 MRPL28 MRPL9 MRPS23 MRPS7 MS4A7 MSL3 MTDH MTIF3 MTMR10 MTMR14 MTMR6 MTO1 MTPN MTSS1 MVB12A MYL12A MYL4 MYL6 MYO1F MYO5A N4BP2L2 NAA15 NAA38 NABP1 NAE1 NAGA NARS1 NBDY NBEAL2 NBN NBPF3 NBR1 NCF1 NCOA2 NDEL1 NDRG3 NDST1 NDUFA5 NDUFA6 NDUFA8 NDUFB10 NDUFB3 NDUFC1 NDUFS6 NDUFS8 NEK4 NEMF NFAT5 NFATC2IP NFIB NHERF1 NIN NLRC3 NME4 NMRK1 NOB1 NOMO1 NOP10 NOP58 NPC2 NQO2 NR1H2 NR3C1 NSUN2 NUDT4 NUMB NUP188 NUP214 NUP88 OAS1 OFD1 OPTN ORAI2 OSBP OSBPL8 OSER1 OSGEP OSTF1 OSTM1 P2RX1 P4HA1 PACS1 PACS2 PADI2 PADI4 PALS2 PANK2 PANX1 PAPSS1 PARP12 PARP8 PBDC1 PBX1 PCBP2 PCIF1 PCSK6 PCTP PDCD10 PDE3A PDE4D PDXDC1 PDZK1IP1 PEBP1 PEPD PEX6 PFKL PFKM PFKP PFN1 PHACTR4 PHC2 PHF20 PHTF1 PIAS1 PIAS4 PIGB PIH1D1 PIK3C2A PIK3C3 PKN2 PLAAT1 PLAAT4 PLCG1 PLCH1 PLD3 PLEKHG3 PLEKHM2 PLK3 PLOD1 PLPP5 PMPCA PMS1 PMVK PNKD PNP PNPLA2 POLR3GL POU2F1 PPCS PPHLN1 PPIA PPIE PPIF PPM1A PPP1CC PPP1R11 PPP1R12A PPP1R12C PPP1R14A PPP1R15A PPP1R18 PPP1R2 PPP2CA PPP2R1B PPP2R2D PPP2R3C PPP2R5A PPP4C PPP4R3A PPP5C PPP6C PRDX1 PREB PRELID1 PRELID3B PREX1 PRKAA1 PRKACB PRKCD PRKD3 PRKRIP1 PROSER2 PRPF6 PRPSAP2 PRR14 PRR7 PRTFDC1 PRUNE1 PSMB2 PSMB6 PSMB9 PSMC1 PSMC4 PSMC5 PSMC6 PSMD2 PSMD5 PSMF1 PTGES2 PTGES3 PTMS PTPN11 PTPRF PTPRJ PVALB QTMAN RAB13 RAB21 RAB22A RAB27A RAB2A RAB7A RABEP1 RABGGTB RAC1 RAD21 RAD23A RAD50 RALB RALGAPB RALY RAN RANBP9 RAP1A RARG RARS1 RASGRP2 RBBP7 RBL2 RBM17 RBM23 RBM3 RBM39 RCN2 RCSD1 RECQL5 REPS2 RESF1 RFXANK RGCC RHEB RHOT2 RIF1 RILP RILPL2 RIPK2 RIPOR2 RIT1 RNF14 RNF168 RNF187 RNF19B RNF214 RNF5 RNPEPL1 ROGDI RPA1 RPAP3 RPL10 RPL35A RPL4 RPL41 RPS20 RPS6KA1 RPS6KA4 RPS6KB2 RRP36 RSF1 RSRC1 RSU1 RTF2 RTRAF RUFY1 RUFY3 RUVBL2 S100A10 S100A11 S100A8 S100A9 SACM1L SASH3 SAV1 SAXO6 SBF2 SBNO1 SCFD2 SDCBP SDHA SEC11A SEC14L1 SEC24A SECISBP2 SELENOW SENP7 SEPHS1 SEPTIN9 SERF2 SERINC3 SERP1 SERPINB6 SERPINE1 SERPINE2 SESTD1 SETD3 SFT2D1 SHARPIN SHC1 SHISA5 SHKBP1 SIAE SIK3 SIPA1L1 SKIC3 SLA SLA2 SLC25A1 SLC25A11 SLC25A24 SLC25A36 SLC25A37 SLC25A40 SLC27A4 SLC2A8 SLC30A5 SLC6A6 SLC71A1 SLC71A2 SLC9A1 SLC9D1 SLF2 SMAD1 SMAD5 SMAP2 SMARCA5 SMC2 SMC3 SMDT1 SMTN SMYD3 SNAP29 SNN SNRPA SNRPB2 SNW1 SNX10 SNX13 SNX19 SNX2 SNX24 SNX9 SOD1 SP110 SP140 SPAG9 SPAST SPDYC SPECC1 SPOP SPPL2A SPTB SRBD1 SRP14 SRPK1 SRSF3 SSBP2 SSH1 SSH2 SSR1 SSR4 ST13 ST14 ST3GAL6 ST6GALNAC6 STAMBP STAT1 STAT3 STAT5A STAU2 STIP1 STK11 STK4 STRN3 STX5 SULT1A1 SUMF2 SUMO1 SUMO2 SUMO3 SURF1 SUZ12 SVBP SVIL TACC3 TADA3 TAF1 TAF10 TAF1D TANGO2 TAOK1 TAPBP TARDBP TARS1 TATDN1 TATDN3 TBC1D1 TBC1D20 TBC1D8 TBCB TBL1XR1 TBXA2R TBXAS1 TCEA1 TCF3 TCF4 TDRD7 TES TESC TEX10 TFE3 TGFB1 TGFB1I1 TGFBI TGFBR2 THAP12 THEM5 THOC5 THUMPD1 TIMM22 TKFC TLE4 TM2D2 TM9SF2 TM9SF4 TMED9 TMEM106C TMEM131L TMEM134 TMEM14C TMEM160 TMEM165 TMEM183A TMEM230 TMEM258 TMEM59 TMEM70 TMEM9 TMEM91 TMEM9B TMSB4X TNFAIP2 TNFSF4 TNIP2 TNNT1 TNPO1 TNRC6B TNRC6C TOLLIP TOM1L1 TPD52L2 TPM2 TPM3 TPRG1L TPRKB TPT1 TRAPPC2 TRAPPC3 TRAPPC6A TRIM28 TRIM4 TRIR TRMT1 TRNAU1AP TRPT1 TSC22D4 TSEN34 TSHZ2 TSLIG3C TSPAN18 TSPAN5 TSPAN9 TTC39B TUBA4A TUBB4B TUFM UBA1 UBA3 UBA7 UBB UBE2D2 UBE2G1 UBE2I UBE2L3 UBE2M UBE2O UBL3 UBL5 UBN1 UBQLN1 UBR1 UBR2 UBR3 UBR5 UBXN11 UCKL1 UCP2 UGP2 UIMC1 UNC45A UNC93B1 UPF2 UPF3A UPF3B UQCR10 UROD USF2 USP10 USP39 USP47 USP8 UTP11 UTRN UXT VAPA VASP VCP VDAC3 VDR VGLL4 VNN2 VOPP1 VPS26A VPS28 VPS29 VPS35 VPS39 VPS4A VPS50 VPS52 VWA5A VWF WAPL WARS1 WAS WDR11 WDR41 WDR44 WDR6 WDR82 WEE1 WTAP WWC3 WWP1 XK XRN1 YBX3 YIPF5 YPEL2 YPEL3 YPEL5 YTHDC2 YWHAB YWHAQ YY1 ZC3H11A ZC3H15 ZC3H3 ZDHHC20 ZDHHC5 ZEB2 ZFAND2B ZFAND6 ZFC3H1 ZFR ZMPSTE24 ZMYM2 ZMYND8 ZNF24 ZNF438 ZNF451 ZNF706 ZNHIT1 ZNRF2 ZSWIM8 ZZZ3
Column: jciinsight-11-186680-s037.xlsx-Figure_S4b_S4c-Unnamed_0

Paper: PMC12892895
